Paper: PMC10286497 (part 2 of 3)
Source: Rummagene, which extracts columns of genes from supplementary tables. Genes are given as human symbols even where the study used another organism, and not in the table's order.

Column: 40478_2023_1599_MOESM2_ESM.xlsx-Pons_Ctrl_vs_VWM-Gene_symbol
Genes (2207): A2M, AAK1, AARS1, AARSD1, AASDHPPT, ABAT, ABCB7, ABCE1, ABCF1, ABCF3, ABHD10, ABHD11, ABHD14B, ABHD16A, ABI1, ABI2, ABLIM1, ABLIM2, ABR, ACAA1, ACAA2, ACACA, ACAD8, ACAD9, ACADM, ACADS, ACADSB, ACADVL, ACAN, ACAT1, ACAT2, ACBD5, ACLY, ACO1, ACO2, ACOT13, ACOT7, ACOT9, ACSBG1, ACSL1, ACSL3, ACSL6, ACSS1, ACSS2, ACTB, ACTC1, ACTN1, ACTN2, ACTN4, ACTR10, ACTR1A, ACTR1B, ACTR2, ACTR3, ACTR3B, ACYP2, ADAM11, ADAM22, ADAM23, ADAP1, ADD1, ADD2, ADD3, ADH5, ADPRS, ADRM1, ADSS2, AFDN, AFG3L2, AGAP1, AGAP2, AGAP3, AGFG1, AGL, AGRN, AGT, AGTPBP1, AHCY, AHCYL1, AHCYL2, AHNAK, AHNAK2, AHSA1, AIDA, AIF1L, AIFM1, AIMP1, AIP, AK1, AK2, AK3, AK4, AK5, AKAP12, AKR1A1, AKR1B1, AKR1D1, AKR7A2, AKT3, ALAD, ALCAM, ALDH18A1, ALDH1A1, ALDH1B1, ALDH1L1, ALDH2, ALDH3A2, ALDH4A1, ALDH5A1, ALDH6A1, ALDH7A1, ALDH9A1, ALDOA, ALDOC, AMER2, AMPD2, AMPH, ANK1, ANK2, ANK3, ANKFY1, ANKMY2, ANKRD29, ANLN, ANP32A, ANXA1, ANXA11, ANXA2, ANXA3, ANXA4, ANXA5, ANXA6, ANXA7, AP1B1, AP1G1, AP1M1, AP1S1, AP2A1, AP2A2, AP2B1, AP2M1, AP2S1, AP3B1, AP3B2, AP3D1, AP3M2, APEH, API5, APLP1, APMAP, APOA1, APOA2, APOD, APOE, APOL2, APOO, APOOL, APPL1, APPL2, APRT, AQP1, AQP4, ARCN1, ARFGAP2, ARFGEF3, ARHGAP1, ARHGAP23, ARHGAP26, ARHGAP35, ARHGAP5, ARHGDIA, ARHGDIB, ARHGEF2, ARHGEF7, ARL2, ARL3, ARL6IP5, ARL8A, ARL8B, ARMC1, ARMC10, ARMCX3, ARPC1A, ARPC2, ARPC3, ARPC4, ARPC5, ARPC5L, ARPIN, ARRB1, ARRB2, ASAH1, ASAP1, ASMTL, ASNS, ASPA, ASPH, ASS1, ATAD1, ATAD3A, ATAT1, ATG3, ATG4B, ATG7, ATIC, ATL1, ATP1A1, ATP1A2, ATP1A3, ATP1B1, ATP1B2, ATP2A2, ATP2B1, ATP2B2, ATP2B3, ATP2B4, ATP5F1A, ATP5F1B, ATP5F1C, ATP5F1D, ATP5F1E, ATP5IF1, ATP5ME, ATP5MF, ATP5MG, ATP5MK, ATP5PB, ATP5PD, ATP5PF, ATP5PO, ATP6V0A1, ATP6V0D1, ATP6V1A, ATP6V1B2, ATP6V1C1, ATP6V1D, ATP6V1E1, ATP6V1F, ATP6V1G2, ATP6V1H, ATP8A1, ATP9A, ATPAF1, ATXN10, ATXN2L, AUH, AVL9, BABAM2, BAG2, BAG3, BAG6, BAIAP2, BANF1, BASP1, BBOX1, BCAN, BCAP31, BCAS1, BCAS3, BCAT1, BCL2L13, BCLAF1, BCS1L, BDH1, BDH2, BIN1, BLMH, BLVRA, BLVRB, BOLA2, BPNT1, BRAF, BRK1, BROX, BRSK1, BRSK2, BSG, BSN, BTBD8, BZW1, C12orf57, C1QB, C1QBP, C1orf198, C2CD2L, C2CD5, C3, C4B, CA1, CA14, CA2, CAB39, CAB39L, CACNA2D1, CACYBP, CAD, CADM2, CADM3, CADM4, CADPS, CALB1, CALB2, CALCOCO1, CALD1, CALR, CALU, CAMK1D, CAMK2A, CAMK2B, CAMK2D, CAMK2G, CAMK4, CAMKK1, CAMKK2, CAMKV, CAMSAP3, CAND1, CANX, CAP1, CAP2, CAPG, CAPN1, CAPN2, CAPNS1, CAPRIN1, CAPS, CAPZA1, CAPZA2, CAPZB, CARNS1, CARS1, CASK, CASKIN1, CAST, CAT, CAVIN1, CBR1, CBR3, CBS, CBX3, CC2D1A, CCAR2, CCDC127, CCDC22, CCDC43, CCDC47, CCDC6, CCDC88A, CCDC93, CCT2, CCT3, CCT4, CCT5, CCT6A, CCT7, CCT8, CD44, CD47, CD81, CD9, CD99L2, CDC37, CDC42, CDC42BPB, CDC42EP1, CDC42EP2, CDC42EP4, CDC50A, CDH13, CDH2, CDK18, CDK5, CDK5RAP3, CDR2L, CEND1, CEP170, CEP170B, CETN2, CFAP184, CFAP36, CFL1, CFL2, CHCHD3, CHCHD6, CHD4, CHGB, CHL1, CHMP1A, CHMP2A, CHMP2B, CHMP3, CHMP4A, CHMP4B, CHMP5, CHMP6, CHN1, CHP1, CIAO2B, CIRBP, CISD1, CKAP4, CKAP5, CKB, CKMT1A, CLASP1, CLASP2, CLIC1, CLIC4, CLIP1, CLIP2, CLPB, CLSTN1, CLTA, CLTB, CLTC, CLU, CMAS, CMBL, CMPK1, CNDP2, CNN3, CNP, CNPY2, CNRIP1, CNTN1, CNTN2, CNTNAP1, CNTNAP2, COA3, COASY, COL1A2, COL4A2, COL6A1, COL6A3, COMMD10, COMMD3, COMT, COPA, COPB1, COPE, COPG1, COPS2, COPS3, COPS4, COPS5, COPS6, COPS7A, COPS8, COPZ1, COQ9, CORO1A, CORO1B, CORO1C, CORO2A, CORO2B, CORO7, COTL1, COX4I1, COX5A, COX5B, COX6C, COX7A1, COX7A2, COX7A2L, COX7C, COXFA4, CPLX1, CPLX2, CPNE1, CPNE6, CPT1A, CPT2, CRACDL, CRAT, CRBN, CRIP2, CRK, CRKL, CRMP1, CRTAC1, CRYAB, CRYL1, CRYM, CRYZ, CS, CSDE1, CSE1L, CSK, CSNK1E, CSNK2A1, CSNK2A2, CSNK2B, CSRP1, CST3, CTBP1, CTNNA1, CTNNA2, CTNNA3, CTNNB1, CTNND1, CTNND2, CTSD, CTTN, CUL1, CUL2, CUL3, CUL4B, CUL5, CUTA, CYB5B, CYB5R1, CYB5R2, CYB5R3, CYC1, CYCS, CYFIP1, CYFIP2, CYLD, CYRIA, CYRIB, DAAM2, DARS1, DBI, DBN1, DBNL, DBT, DCLK1, DCLK2, DCPH1, DCTN1, DCTN2, DCTN3, DCTN4, DCTN5, DCUN1D1, DCXR, DDAH1, DDAH2, DDB1, DDOST, DDX1, DDX17, DDX19A, DDX39B, DDX3X, DDX5, DDX6, DECR1, DEK, DES, DFFA, DHRS7, DHX15, DHX9, DIABLO, DIP2B, DIRAS1, DIRAS2, DLAT, DLD, DLG1, DLG2, DLG4, DLST, DMTN, DMXL2, DNAJA1, DNAJA2, DNAJA3, DNAJA4, DNAJB1, DNAJB11, DNAJB2, DNAJB4, DNAJB6, DNAJC11, DNAJC19, DNAJC6, DNAJC7, DNAJC8, DNM1, DNM1L, DNM2, DNM3, DOC2A, DOCK1, DOCK5, DOCK9, DPM1, DPP10, DPP3, DPP6, DPP7, DPYSL2, DPYSL3, DPYSL4, DPYSL5, DST, DSTN, DTD1, DTNA, DUSP23, DUSP3, DYNC1H1, DYNC1I1, DYNC1I2, DYNC1LI1, DYNC1LI2, DYNLL1, DYNLRB1, EARS2, ECH1, ECHDC1, ECHS1, ECI1, ECPAS, EDIL3, EEA1, EEF1A1, EEF1A2, EEF1B2, EEF1D, EEF1E1, EEF1G, EEF2, EFHD1, EFHD2, EFTUD2, EHD1, EHD3, EHD4, EIF1, EIF1AX, EIF2A, EIF2AK2, EIF2B3, EIF2B4, EIF2S1, EIF2S2, EIF2S3, EIF3A, EIF3B, EIF3C, EIF3D, EIF3E, EIF3F, EIF3G, EIF3H, EIF3J, EIF3K, EIF3L, EIF4A1, EIF4A2, EIF4A3, EIF4B, EIF4G1, EIF4G2, EIF4G3, EIF4H, EIF5, EIPR1, ELAVL1, ELAVL3, ELMO1, ELOB, ELOC, ELP1, EMC1, EMC2, EMD, EML2, ENAH, ENDOD1, ENO1, ENO2, ENOPH1, ENPP6, EPB41L1, EPB41L2, EPB41L3, EPDR1, EPHX1, EPN1, EPN2, EPRS1, EPS15, EPS15L1, ERLEC1, ERLIN1, ERLIN2, ERMN, ERP29, ERP44, ESYT1, ESYT2, ETF1, ETFA, ETFB, ETFDH, EVL, EXOC1, EXOC2, EXOC3, EXOC4, EXOC6B, EXOC7, EXOC8, EZR, FABP3, FABP5, FABP7, FAF2, FAM120A, FAM162A, FAM177A1, FARP1, FARSA, FARSB, FBL, FBXO2, FDPS, FDXR, FERMT2, FGA, FGB, FGF1, FGG, FH, FIBP, FIS1, FKBP15, FKBP2, FKBP3, FKBP4, FKBP8, FLII, FLNA, FLNB, FLNC, FLOT1, FLOT2, FMNL2, FN3K, FN3KRP, FNBP1, FNTA, FNTB, FOLH1, FSCN1, FSD1, FSD1L, FTH1, FTL, FUBP1, FUBP3, FUNDC2, FXN, FXR1, FXR2, FYN, FYTTD1, G3BP1, G3BP2, G6PD, GAB1, GABARAPL2, GALC, GALK1, GAMT, GANAB, GAP43, GAPDH, GAPVD1, GART, GAS7, GATM, GBE1, GCA, GCLC, GCLM, GDA, GDAP1, GDI1, GDI2, GET3, GET4, GFAP, GFM1, GFPT1, GIPC1, GIT1, GJA1, GLIPR2, GLO1, GLOD4, GLRX3, GLS, GLTP, GLUD1, GLUL, GMFB, GMPR2, GNA11, GNA13, GNAI1, GNAI2, GNAI3, GNAO1, GNAQ, GNAS, GNAZ, GNB1, GNB2, GNB4, GNG10, GNG12, GNG2, GNG3, GNG5, GNG7, GNL1, GNPDA1, GOLGA7, GORASP2, GOT1, GOT2, GPC1, GPD1, GPD1L, GPD2, GPHN, GPI, GPRC5B, GPS1, GPX1, GPX4, GRB2, GRHPR, GRIPAP1, GRK2, GRM3, GRPEL1, GSK3A, GSK3B, GSN, GSPT1, GSR, GSS, GSTK1, GSTM2, GSTM3, GSTO1, GSTP1, GSTT1, GTPBP1, GUK1, GYS1, H1-0, H1-2, H1-4, H2AX, H2AZ2, H3C15, H4C1, HACD3, HACL2, HADH, HADHA, HADHB, HAPLN2, HAPLN4, HARS1, HAX1, HBA1, HBB, HBD, HBS1L, HCLS1, HDAC11, HDGF, HDHD2, HDLBP, HEBP1, HEBP2, HEPACAM, HGS, HIBADH, HIBCH, HIGD1A, HINT1, HINT3, HIP1, HIP1R, HK1, HMGB1, HMOX2, HNMT, HNRNPA0, HNRNPA1, HNRNPA2B1, HNRNPA3, HNRNPAB, HNRNPC, HNRNPD, HNRNPDL, HNRNPF, HNRNPH1, HNRNPH2, HNRNPH3, HNRNPK, HNRNPL, HNRNPM, HNRNPR, HNRNPU, HNRNPUL2, HOOK3, HP, HP1BP3, HPCAL4, HPRT1, HS1BP3, HSBP1, HSD17B10, HSD17B12, HSD17B4, HSD17B8, HSDL2, HSP90AA1, HSP90AB1, HSP90B1, HSPA12A, HSPA13, HSPA1B, HSPA2, HSPA4, HSPA4L, HSPA5, HSPA6, HSPA8, HSPA9, HSPB1, HSPB6, HSPB8, HSPD1, HSPE1, HSPG2, HSPH1, HTATIP2, HTRA2, HUWE1, HYOU1, IARS1, IARS2, ICAM5, IDH1, IDH2, IDH3A, IDH3B, IDH3G, IGBP1, IGSF8, ILF2, ILF3, ILK, IMMT, IMPA1, IMPDH2, INA, INF2, INPP1, INPP4A, IPO5, IPO7, IQGAP1, IQSEC1, IRGQ, ISOC1, ISOC2, IST1, ITCH, ITFG1, ITGA2, ITGA7, ITGAV, ITGB1, ITPA, ITPR1, IVD, JAM3, KANK4, KARS1, KBTBD11, KCNAB2, KCTD12, KHDRBS1, KHDRBS3, KHSRP, KIAA0513, KIF1A, KIF21A, KIF2A, KIF3A, KIF5A, KIF5B, KIF5C, KLC1, KLC2, KPNA3, KPNA4, KPNA6, KPNB1, KRT18, KTN1, KYAT1, KYAT3, L1CAM, L3HYPDH, LAMB2, LAMC1, LAMP1, LAMP2, LAMTOR1, LANCL1, LANCL2, LAP3, LARP1, LARP6, LARS1, LARS2, LASP1, LCMT1, LCP1, LDHA, LDHB, LETM1, LGALS1, LGALS3, LGALS3BP, LGI1, LGI3, LHPP, LIMCH1, LIN7C, LIPE, LLGL1, LMNA, LMNB1, LMNB2, LNPK, LONP1, LRPPRC, LRRC40, LRRC47, LRRC57, LRRC59, LRSAM1, LSAMP, LSM2, LSM3, LTA4H, LUC7L2, LUC7L3, LUZP1, LYPLAL1, LYRM4, LZIC, LZTFL1, MACF1, MACROH2A1, MACROH2A2, MADD, MAG, MAOA, MAOB, MAP1A, MAP1B, MAP1LC3A, MAP1LC3B, MAP1S, MAP2, MAP2K1, MAP2K2, MAP2K4, MAP4, MAP4K4, MAP6, MAP6D1, MAP7D1, MAP7D2, MAPK1, MAPK10, MAPK3, MAPK8IP3, MAPRE1, MAPRE2, MAPRE3, MAPT, MARCKS, MARCKSL1, MARK2, MAT2A, MAT2B, MATR3, MBLAC2, MBP, MCCC1, MCCC2, MDH1, MDH2, ME1, ME2, ME3, MECP2, MFF, MFN2, MGST3, MICOS13, MIEN1, MIF, MINDY1, MINK1, MLEC, MLF2, MMUT, MOBP, MOG, MOSPD2, MPC1, MPI, MPP1, MPP2, MRAS, MRE11, MRPL12, MRPS23, MSI2, MSN, MT-CO2, MTCH1, MTCH2, MTCL3, MTDH, MTFR1L, MTHFD1, MTLN, MTM1, MTMR10, MTMR2, MTPN, MTX1, MVD, MVP, MX1, MXRA7, MYADM, MYEF2, MYG1, MYH10, MYH11, MYH14, MYH15, MYH9, MYL12A, MYL6, MYLK, MYO18A, MYO1C, MYO1D, MYO1E, MYO5A, MYO6, NAA10, NAA15, NACA, NACAD, NADK2, NAE1, NAGK, NAMPT, NANS, NAP1L1, NAP1L4, NAP1L5, NAPA, NAPB, NAPEPLD, NAPG, NAPRT, NARS1, NASP, NAXD, NAXE, NBEA, NCALD, NCAM1, NCAM2, NCAN, NCDN, NCEH1, NCKAP1, NCKIPSD, NCOA7, NCS1, NCSTN, NDRG1, NDRG2, NDRG3, NDRG4, NDUFA1, NDUFA10, NDUFA11, NDUFA12, NDUFA13, NDUFA2, NDUFA5, NDUFA6, NDUFA7, NDUFA8, NDUFA9, NDUFAB1, NDUFAF3, NDUFB1, NDUFB10, NDUFB2, NDUFB3, NDUFB4, NDUFB5, NDUFB6, NDUFB7, NDUFB8, NDUFB9, NDUFC2, NDUFS1, NDUFS2, NDUFS3, NDUFS5, NDUFS6, NDUFS7, NDUFS8, NDUFV1, NDUFV2, NEBL, NECAB1, NECAB2, NECTIN1, NEDD8, NEFH, NEFL, NEFM, NEGR1, NEK7, NES, NF1, NFASC, NFS1, NFU1, NGEF, NHERF1, NIBAN1, NIN, NIPSNAP1, NIPSNAP2, NIPSNAP3A, NLN, NME1, NME2, NNT, NOL3, NOMO3, NONO, NOP56, NOP58, NOS1, NOVA2, NPEPPS, NPLOC4, NPM1, NPTN, NRBP1, NRBP2, NRCAM, NRGN, NSF, NSFL1C, NT5DC3, NTM, NTPCR, NUBPL, NUCB1, NUCKS1, NUCLEOLIN, NUDC, NUDCD2, NUDCD3, NUDT5, NUMA1, OAT, OCIAD1, OGA, OGDH, OGDHL, OGFRL1, OGT, OLA1, OMG, OPA1, OPA3, OPALIN, OPCML, OPTN, OSBP, OSBPL1A, OSBPL2, OSBPL6, OSTF1, OTUB1, OTUD7B, OXCT1, OXR1, OXSR1, P4HB, PA2G4, PABPC1, PABPC4, PABPN1, PACS1, PACSIN1, PACSIN2, PADI2, PAFAH1B1, PAFAH1B2, PAFAH1B3, PAICS, PAK1, PAK2, PAK3, PALM, PALM2AKAP2, PAM16, PANK4, PARK7, PARP1, PARVA, PBDC1, PBXIP1, PC, PCBP1, PCBP2, PCCA, PCCB, PCK2, PCLO, PCMT1, PCSK1N, PCYOX1, PCYT2, PDCD10, PDCD5, PDCD6, PDCD6IP, PDE12, PDE1A, PDE1B, PDE1C, PDE2A, PDHA1, PDHB, PDHX, PDIA3, PDIA4, PDIA6, PDK3, PDPK1, PDXK, PDXP, PEA15, PEBP1, PEF1, PELO, PEPD, PEX19, PEX5L, PFDN1, PFDN2, PFDN4, PFDN5, PFDN6, PFKFB2, PFKL, PFKM, PFKP, PFN1, PFN2, PGAM1, PGD, PGK1, PGLS, PGM1, PGM2L1, PGM3, PGRMC1, PGRMC2, PHACTR1, PHB1, PHB2, PHF24, PHGDH, PHLDA3, PHLDB1, PHYHIP, PHYHIPL, PI4KA, PICALM, PIK3C3, PIK3R1, PIK3R4, PIN1, PIP4K2A, PIP4K2B, PIP4K2C, PIP5K1C, PITHD1, PITPNA, PITPNB, PKM, PKP4, PLAA, PLCB1, PLCD1, PLCD3, PLCG1, PLCL1, PLCXD3, PLD3, PLEC, PLEKHB1, PLIN3, PLLP, PLP1, PLPBP, PLS3, PLXNA1, PLXNB1, PMM1, PMP2, PMPCA, PMVK, PNMA6F, PNP, PNPT1, POR, PPA1, PPFIA3, PPIA, PPIB, PPID, PPIL3, PPM1F, PPM1H, PPME1, PPP1CA, PPP1CB, PPP1R12A, PPP1R14A, PPP1R21, PPP1R7, PPP2R1A, PPP2R2A, PPP2R5D, PPP2R5E, PPP3CA, PPP3CB, PPP3R1, PPP5C, PPT1, PRDX1, PRDX2, PRDX3, PRDX5, PRDX6, PREP, PREPL, PRKAA1, PRKACA, PRKACB, PRKAR1A, PRKAR1B, PRKAR2A, PRKAR2B, PRKCA, PRKCB, PRKCD, PRKCE, PRKCG, PRKCSH, PRKDC, PRMT1, PRMT5, PRPF8, PRPH, PRPSAP1, PRPSAP2, PRRT2, PRXL2A, PSAP, PSAT1, PSD3, PSIP1, PSMA1, PSMA2, PSMA3, PSMA4, PSMA5, PSMA6, PSMA7, PSMB2, PSMB3, PSMB4, PSMB5, PSMB6, PSMB7, PSMC1, PSMC2, PSMC3, PSMC4, PSMC5, PSMC6, PSMD1, PSMD10, PSMD11, PSMD12, PSMD13, PSMD14, PSMD2, PSMD3, PSMD4, PSMD5, PSMD6, PSMD8, PSME1, PSPC1, PTGDS, PTGES2, PTGES3, PTGR1, PTK2, PTK2B, PTMA, PTPA, PTPN11, PTPN23, PTPRD, PTPRE, PTPRS, PTPRZ1, PTRHD1, PUF60, PURA, PURB, PXK, PYGB, PYGL, PYGM, QDPR, QKI, QNG1, RAB10, RAB11B, RAB11FIP5, RAB12, RAB14, RAB18, RAB1A, RAB1B, RAB21, RAB23, RAB2A, RAB35, RAB3A, RAB3D, RAB3GAP1, RAB3GAP2, RAB4B, RAB5A, RAB5B, RAB5C, RAB6A, RAB6B, RAB7A, RABEP1, RABGAP1, RABGEF1, RABGGTA, RABIF, RABL3, RAC1, RACK1, RAD21, RAD23A, RAD23B, RALA, RALB, RALBP1, RALY, RAN, RANBP1, RANBP2, RANGAP1, RAP1A, RAP1B, RAP1GAP, RAP1GAP2, RAP1GDS1, RAP2A, RAP2B, RAPGEF2, RARS1, RASA1, RASAL1, RASGRF2, RBM14, RBM39, RBP1, RBX1, RCAN1, RCN1, RCN2, RDH11, RDH13, RDH14, RDX, RECQL, REEP5, RELCH, REPS1, RGS6, RGS7, RHEB, RHOA, RHOB, RHOC, RHOG, RHOT1, RIC8A, RIDA, RILPL1, RMDN3, RNH1, RNPEP, RO60, ROCK2, RP2, RPA1, RPH3A, RPL10, RPL10A, RPL11, RPL12, RPL13, RPL13A, RPL14, RPL15, RPL17, RPL18, RPL18A, RPL19, RPL21, RPL22, RPL23, RPL23A, RPL24, RPL26, RPL27, RPL27A, RPL28, RPL29, RPL3, RPL30, RPL31, RPL32, RPL34, RPL35, RPL35A, RPL36, RPL37A, RPL4, RPL5, RPL6, RPL7, RPL7A, RPL8, RPL9, RPLP0, RPLP1, RPLP2, RPN1, RPN2, RPRD1B, RPS10, RPS11, RPS13, RPS14, RPS15A, RPS16, RPS17, RPS18, RPS19, RPS2, RPS21, RPS24, RPS25, RPS28, RPS3, RPS3A, RPS4X, RPS5, RPS6, RPS7, RPS8, RPS9, RPSA, RRAGA, RRAGC, RRAS, RRBP1, RRM2B, RSU1, RTCA, RTCB, RTKN, RTL8C, RTN1, RTN3, RTN4, RTRAF, RUFY2, RUFY3, RUNDC3A, RUVBL1, RUVBL2, S100A1, S100A10, S100A6, S100B, SACM1L, SAE1, SAFB, SAMHD1, SAMM50, SAR1A, SARS2, SART3, SBDS, SBF1, SCAMP3, SCARB2, SCCPDH, SCFD1, SCG2, SCG3, SCIN, SCOC, SCP2, SCRIB, SCRN1, SCYL1, SDCBP, SDHA, SDHB, SDR39U1, SDSL, SEC14L2, SEC22B, SEC23A, SEC24C, SEC31A, SELENBP1, SEPTIN10, SEPTIN11, SEPTIN3, SEPTIN4, SEPTIN5, SEPTIN6, SEPTIN7, SEPTIN8, SEPTIN9, SERPINA1, SERPINA3, SERPINB1, SERPINB6, SERPINF1, SERPING1, SERPINH1, SERPINI1, SESTD1, SET, SF3A1, SF3B1, SF3B2, SF3B3, SF3B6, SFPQ, SFXN1, SFXN3, SFXN5, SGIP1, SGTA, SGTB, SH3BGRL, SH3BGRL2, SH3BGRL3, SH3GL1, SH3GL2, SH3GL3, SH3GLB1, SH3GLB2, SH3KBP1, SHMT2, SHTN1, SIRPA, SIRT2, SIRT3, SIRT5, SKIC3, SKIC8, SKP1, SLC12A2, SLC17A7, SLC1A2, SLC1A3, SLC25A1, SLC25A11, SLC25A12, SLC25A13, SLC25A20, SLC25A22, SLC25A24, SLC25A25, SLC25A3, SLC25A4, SLC25A5, SLC25A6, SLC27A4, SLC3A2, SLC44A1, SLC4A1, SLC4A4, SLC7A5, SLC8A2, SLK, SMAP2, SMC1A, SMC3, SMS, SMU1, SNAP23, SNAP25, SNAP29, SNAP91, SNAPIN, SNCA, SNCB, SNCG, SND1, SNPH, SNRNP200, SNRPD1, SNRPD3, SNRPE, SNRPF, SNTA1, SNTB1, SNU13, SNX1, SNX12, SNX18, SNX2, SNX27, SNX3, SNX30, SNX4, SNX5, SNX6, SNX9, SOD2, SORBS1, SORD, SORT1, SPAG9, SPART, SPAST, SPECC1, SPG7, SPTAN1, SPTB, SPTBN1, SPTBN2, SPTBN4, SPTLC2, SQSTM1, SRCIN1, SRGAP2, SRGAP3, SRI, SRM, SRP14, SRP54, SRP68, SRP72, SRP9, SRPK2, SRPRB, SRRM2, SRRT, SRSF1, SRSF10, SRSF2, SRSF3, SRSF7, SRXN1, SSB, SSBP1, SSRP1, ST13, STAM, STAM2, STAMBP, STARD10, STAT1, STAT3, STAT5B, STIP1, STK32C, STK38L, STK39, STMN1, STMN2, STOM, STOML2, STRAP, STRN, STRN3, STUB1, STX12, STX1A, STX1B, STX5, STX7, STXBP1, STXBP3, STXBP5, STXBP6, SUCLA2, SUCLG1, SUCLG2, SUGT1, SV2A, SVIP, SWAP70, SYAP1, SYN1, SYN2, SYN3, SYNCRIP, SYNE1, SYNJ1, SYNM, SYP, SYT1, SYT7, TAB1, TACC1, TAGLN, TAGLN2, TAGLN3, TALDO1, TARDBP, TARS1, TAX1BP3, TBC1D10B, TBC1D13, TBC1D15, TBC1D17, TBCA, TBCB, TBCD, TBK1, TCP1, TF, TFAM, TFG, TFRC, THNSL1, THOP1, THRAP3, THY1, TIAM2, TIMCC, TIMM13, TIMM44, TIMM50, TIMM8A, TJP1, TJP2, TKFC, TKT, TLN1, TLN2, TMED10, TMED4, TMED9, TMEM109, TMEM263, TMOD2, TMPO, TMSB4X, TMX1, TMX2, TNC, TNPO1, TNR, TOLLIP, TOM1, TOM1L2, TOMM20, TOMM22, TOMM34, TOMM6, TOMM70, TOP2B, TOR1AIP1, TPD52, TPD52L1, TPD52L2, TPI1, TPM1, TPM3, TPM4, TPP1, TPP2, TPPP, TPPP3, TPR, TPRG1L, TPT1, TRA2A, TRA2B, TRAP1, TRAPPC3, TRAPPC4, TRAPPC5, TRIM2, TRIM28, TRIM3, TRIM36, TRNT1, TSC22D1, TSC22D4, TSFM, TSG101, TSLIG3B, TSN, TSNAX, TTC1, TTC7B, TTC9B, TUBA4A, TUBA8, TUBB, TUBB2A, TUBB2B, TUBB3, TUBB4A, TUBB4B, TUBB6, TUFM, TWF1, TWF2, TXN, TXNDC17, TXNL1, TXNRD1, U2AF2, UBA1, UBA2, UBA3, UBA5, UBA52, UBA6, UBAP2L, UBASH3B, UBE2K, UBE2M, UBE2N, UBE2O, UBE4A, UBFD1, UBL4A, UBLCP1, UBQLN1, UBQLN2, UBR4, UBXN1, UBXN6, UCHL1, UCHL3, UCHL5, UFL1, UFM1, UGGT1, UGP2, UGT8, UPF1, UQCC2, UQCR10, UQCRB, UQCRC1, UQCRC2, UQCRFS1, UQCRQ, USO1, USP10, USP14, USP15, USP47, USP5, USP7, USP8, USP9X, UTRN, VAMP1, VAMP2, VAMP3, VAPA, VAPB, VARS1, VASP, VAT1, VAT1L, VBP1, VCAN, VCL, VCP, VCPIP1, VDAC1, VDAC2, VDAC3, VGF, VIM, VPS11, VPS13A, VPS13C, VPS18, VPS26B, VPS29, VPS33A, VPS35, VPS36, VPS37A, VPS37C, VPS45, VPS4A, VPS50, VPS51, VPS52, VPS53, VSNL1, VTA1, VTN, VWA1, VWA5A, VWA8, WARS1, WASF1, WASF2, WASF3, WASHC3, WASHC5, WASL, WBP2, WDR1, WDR37, WDR44, WDR47, WDR48, WDR7, WIPI2, WNK1, XPNPEP1, XPO1, XPO7, XPOT, XRCC5, XRCC6, YARS1, YBX1, YES1, YKT6, YWHAB, YWHAE, YWHAG, YWHAH, YWHAQ, YWHAZ, ZFYVE21, ZNF326, ZYX

Column: 40478_2023_1599_MOESM4_ESM.xlsx-Shared_same_direction-Unnamed_0
Caption: to determine the overlap of significantly differentially expressed proteins (Fig. 6a and Supplemental Table **4**)  Supplementary Material 4: Supplemental Table 4 Comparison of proteins with differential expression in the frontal and pons white matter in VWM
Genes (40): ANXA1, AQP1, ATP6V1E1, BCAN, CNP, COL6A3, CTNND1, DDX17, FABP7, FGA, FLNA, FLNC, GLIPR2, GLUD1, GNG7, HAPLN2, HDAC11, HNRNPA3, HSPA5, IARS1, LARS1, LIPE, MBP, MCCC2, MOBP, MYEF2, NES, NHERF1, PA2G4, PADI2, PAFAH1B3, PMP2, PTGDS, RCN1, RHOG, S100A1, S100B, SERPINH1, SPTB, VCAN

Column: 40478_2023_1599_MOESM4_ESM.xlsx-Shared_opposite_direction-Unnamed_0
Genes (32): ACO1, APOE, ATP5ME, CHCHD3, CLIC4, COA3, COX7A2L, DDAH2, EEA1, FKBP4, FSCN1, GLOD4, HIGD1A, ILF2, IPO5, MPI, MYO6, NARS1, NDUFA13, NDUFB2, NDUFB6, NUDC, PAK2, PHB2, RABIF, STIP1, SYP, TFRC, TPP2, TUBB2A, TUBB2B, TUBB4B

Column: 40478_2023_1599_MOESM4_ESM.xlsx-Only_in_frontal-Unnamed_0
Genes (424): ABAT, ABHD16A, ACAT2, ACO2, ACOT7, ACSS2, ACTR1A, ACTR1B, ADD3, ADSS2, AGTPBP1, AHCY, AHCYL1, AHNAK2, AKR7A2, ALDH1A1, ALDH2, ALDH4A1, ALDH5A1, ALDH7A1, ALDH9A1, ALDOA, ALDOC, ANK2, ANLN, ANXA2, APEH, APOD, ARFGAP2, ARPC3, ARRB1, ASAH1, ASPA, ATAD3A, ATP2A2, ATP2B1, ATP2B2, ATP2B4, ATP6V0A1, ATP6V0D1, ATP6V1B2, ATP6V1C1, BAG2, BASP1, BCAS1, BIN1, BSN, C1QBP, C1orf198, CA14, CAB39, CACYBP, CAD, CALB1, CALCOCO1, CALD1, CALM3, CAMSAP3, CAP1, CAPN1, CAPZB, CARNS1, CASKIN1, CAVIN1, CCT3, CCT4, CCT5, CCT8, CDC42, CDC42EP1, CDH13, CFL1, CFL2, CHD4, CHMP1A, CHMP4B, CKAP4, CLIP2, CLPB, CNDP2, CNTN2, COL1A2, COL6A1, COMMD3, COPS2, COPS4, COPS7A, CPNE1, CRTAC1, CRYAB, CRYL1, CRYZ, CSNK1E, CSRP1, CUL5, CYB5B, CYB5R2, DARS1, DBI, DCLK2, DCTN2, DCTN3, DCTN4, DDB1, DDX5, DLD, DLG4, DNAJA2, DNAJB1, DNAJC6, DNM2, DNM3, DOCK1, DOCK5, DPP10, DPP6, DPYSL2, DPYSL5, DYNC1I2, DYNC1LI1, DYNC1LI2, DYNLRB1, ECHS1, EEF1E1, EFHD1, EIF2A, EIF3G, EIF3J, ELMO1, EMD, ENO2, ENOPH1, ENPP6, EPB41L2, EPHX1, EPN2, ERMN, ETFA, EZR, FABP3, FABP5, FAM177A1, FARSA, FASN, FBL, FBXO2, FDXR, FGB, FLNB, FLOT2, FMNL2, FTH1, FXR1, FYTTD1, GAS7, GCLC, GDI1, GDI2, GLTP, GLUL, GNA13, GNG2, GNG3, GPC1, GPD1, GPD1L, GPD2, GRHPR, GRM3, GSTM3, H1-2, H1-4, H3C15, H4C1, HAPLN4, HDHD2, HEBP1, HGS, HINT1, HINT3, HIP1, HIP1R, HK1, HNRNPA1, HNRNPA2B1, HNRNPH2, HSD17B10, HSD17B8, HSDL2, HSPA2, HSPA6, HSPB8, HSPE1, ICAM5, IDH2, IMMT, ITPR1, KCNAB2, KHDRBS3, KIF5A, KPNA4, L1CAM, LAMB2, LDHA, LDHB, LGALS1, LGALS3BP, LGI3, LLGL1, LMNB1, LMNB2, LUC7L3, LUZP1, MAG, MAP2, MARCKS, MARCKSL1, MAT2A, MDH1, MDH2, MINDY1, MRPS23, MTFR1L, MYO1D, MYO1E, NAA10, NAE1, NAGK, NAPG, NASP, NAXE, NCALD, NCEH1, NCSTN, NDRG2, NDUFAF3, NDUFV1, NEBL, NEFH, NGEF, NIPSNAP1, NME1, NME2, NPTN, NT5DC3, NUCKS1, NUCLEOLIN, OMG, OPA3, OPALIN, OXR1, PABPC1, PAFAH1B1, PAFAH1B2, PAK1, PALM2AKAP2, PCLO, PCMT1, PCSK1N, PDE1C, PEA15, PEF1, PEPD, PFDN2, PFDN4, PFDN5, PFDN6, PFKFB2, PGM1, PGM3, PHB1, PICALM, PIP4K2C, PITHD1, PKM, PLCL1, PLEKHB1, PLIN3, PLP1, PLS3, PLXNA1, PMPCA, PPFIA3, PPP1R14A, PPP3CA, PPP3R1, PRDX1, PRDX2, PRDX5, PRDX6, PREPL, PRKAR2A, PSAT1, PSD3, PSMA3, PSMB6, PSMC5, PSMD14, PSMD2, PTPA, PTPN11, PTPRE, PYGL, PYGM, QDPR, RAB11FIP5, RAB12, RAB3A, RAB3D, RAB5B, RACK1, RAD23B, RALA, RALY, RAP1A, RASAL1, RDH13, RDX, RELCH, RHOA, RHOT1, RIDA, RNH1, RPL14, RPL18, RPL22, RPL23A, RPL27, RPL27A, RPL28, RPL32, RPL34, RPL35A, RPL7, RPL7A, RPS18, RTCA, RTN3, RUFY3, SCAMP3, SCG2, SCOC, SCRN1, SEC22B, SELENBP1, SEPTIN10, SEPTIN4, SEPTIN7, SEPTIN8, SEPTIN9, SERPINB6, SFXN1, SFXN3, SHMT2, SIRT2, SKP1, SLC17A7, SLC25A24, SLC27A4, SLC4A1, SLC7A5, SLC8A2, SNCG, SRI, SRP68, SRP9, SRSF2, SRSF7, SRXN1, ST13, STAM, STAT5B, STK32C, STK38L, STOM, STX12, STX1A, STX1B, STX7, SUGT1, SV2A, SYN1, SYN2, SYNM, SYT7, TF, TFAM, TFG, THNSL1, TMEM263, TMPO, TNR, TOMM22, TPD52, TPD52L1, TPI1, TPM1, TPM3, TPM4, TPP1, TPPP3, TPT1, TRIM2, TRIM28, TSNAX, TTC1, TTC9B, UBE2O, UCHL1, UPF1, USP47, VAMP1, VAMP2, VAT1, VPS18, VPS53, VSNL1, VWA8, WDR44, WNK1, YWHAB, YWHAE, YWHAQ, YWHAZ
